Paper: PMC5844224
Gene lists read by software from the paper's tables and supplementary files (Rummagene). Names were converted to human gene symbols, whatever the organism studied; row order is not kept.

Column: NIHMS897812-supplement-Supp_Tables_1-19.xlsx-ST-6-Unnamed_3
Caption: 149,893 controls. Characteristics of the participants and information on genotyping QC are summarized in **Supplementary Tables 1-3**
Genes (16): TSBP1, KL, BCL2L11, APOC1, RNF6, SLC22A3, PLEKHA1, CCDC92, SMIM43, BRAF, FAM234A, KCNU1, CMIP, TMEM18, SLC9B2, JADE2

Column: NIHMS897812-supplement-Supp_Tables_1-19.xlsx-ST-7-Unnamed_3
Caption: 149,893 controls. Characteristics of the participants and information on genotyping QC are summarized in **Supplementary Tables 1-3**
Genes (91): TACC2, AXIN1, EXOSC9, AGPAT1, TOMM40, IGF2, HBM, SHISA2, NKPD1, ADCK2, SLC9B2, SLC9B1, SNRNP25, ZNF296, CAMLG, CEACAM19, TRAPPC6A, TMEM178B, LPA, IGF2R, GPC5, MRPL23, MPG, RELB, LUC7L, SLC22A3, FAM234A, ATF6B, DECR2, PDS5B, CBLC, GAN, HTRA1, ARHGDIG, KL, CDKL3, DMBT1, CENPW, TRPM5, TSPAN32, KCNU1, TMEM18, SSPN, ATP8A2, APOC4, RAB11FIP3, BCL3, INS-IGF2, ACOXL, BDH2, BRAF, ANXA5, MRPL28, RASSF8, SEC24A, SLC22A2, PGAP6, ITPR2, TH, STARD13, C11orf21, BCO1, CDK8, TRPC3, BBS7, HBQ1, RGS11, ARMS2, PDIA2, CCNA2, BTBD16, RNF5, BCAM, SMIM43, CMIP, PRRT1, TSSC4, CEACAM16, PLEKHA1, CENPE, RHBDF1, NECTIN2, CLASRP, APOE, CLPTM1, NPRL3, HLA-DRB5, SLC22A1, RNF6, EGFL8, APOC1

Column: NIHMS897812-supplement-Supp_Tables_1-19.xlsx-ST-8-Gene
Caption: 149,893 controls. Characteristics of the participants and information on genotyping QC are summarized in **Supplementary Tables 1-3**
Genes (15): TMEM18, CMIP, TRPM5, JADE2, PLEKHA1, SLC22A1, RNF6, BRAF, SLC9B2, HLA-DRB5, SMIM43, KCNU1, BCL2L11, KL, FAM234A

Column: NIHMS897812-supplement-Supp_Tables_1-19.xlsx-ST-11-Unnamed_4
Caption: 149,893 controls. Characteristics of the participants and information on genotyping QC are summarized in **Supplementary Tables 1-3**
Genes (89): FAF1, MAEA, PAM, KLF14, ANK1, ZFAND3, GIPR, SRR, PLEKHA1, BCL2, ZFAND6, TCF7L2, BRAF, IGF2BP2, SLC30A8, ST6GAL1, HMG20A, COBLL1, ZMIZ1, GPSM1, PTPRD, THADA, ARL15, GRB14, JADE2, SMIM43, SGCG, MACF1, FTO, KCNJ11, HNF4A, RBMS1, PRC1, POU5F1, HNF1B, NOTCH2, PPARG, BCL2L11, TSPAN8, VPS26A, ADAMTS9, SLC9B2, CENPW, CCND2, BCL11A, MTNR1B, SSR1, HHEX, AP3S2, SPRY2, ADCY5, HNF1A, KCNU1, CMIP, ITPR2, CDC123, ANKRD55, C2CD4A, TLE4, DGKB, CDKAL1, PEPD, KL, RASGRP1, TMEM163, GCKR, GCK, RNF6, HMGA2, HLA-B, WFS1, GRK5, ZBED3, GLIS3, KLHL42, IRS1, ARAP1, SLC22A3, TSBP1, UBE2E2, TLE1, TP53INP1, MC4R, TMEM154, JAZF1, TBC1D4, KCNK16, TMEM18, ABCB9

Column: NIHMS897812-supplement-Supp_Tables_1-19.xlsx-ST-16-GENE-TAG
Caption: 149,893 controls. Characteristics of the participants and information on genotyping QC are summarized in **Supplementary Tables 1-3**
Genes (13): SORT1, FTO, BCL2L11, ADAMTS9, HNF1A, IGF2BP2, MC4R, CCDC92, IRS1, MRAS, CDKAL1, TCF7L2, ZC3HC1

Column: NIHMS897812-supplement-Supp_Tables_1-19.xlsx-ST-17-SYMBOL-GENE-LIST
Caption: 149,893 controls. Characteristics of the participants and information on genotyping QC are summarized in **Supplementary Tables 1-3**
Genes (117): SGCG, IL6R, ARAP1, FAM234A, CCND2, PCSK9, TLE4, PAM, TSPAN8, APOB, MPHOSPH9, SLC22A4, ZBED3, CENPW, ZFAND6, SLC22A3, BCL2, ADCY5, CXCL12, KCNK16, LAMA1, TAF1A, MRAS, ITPR2, KCNU1, ZFAND3, MTNR1B, KLHL42, SLC30A8, HHIPL1, MACF1, ST6GAL1, LDLR, GUCY1A1, RASGRP1, PHACTR1, ARL15, AP3S2, GPSM1, SPRY2, PROX1, BRAF, SSR1, APOC3, TCF7L2, SRR, JADE2, ADAMTS7, LPA, LPP, IRS1, CDKAL1, TP53INP1, SMIM43, TRIB1, ZC3HC1, ANKS1A, JCAD, WDR12, COG5, GABRR1, EDNRA, BBS10, NOTCH2, CCNQ, FBXW7, GCKR, HMGA2, PEPD, DUSP9, MOB2, PLEKHA1, KL, MAEA, HMG20A, TMEM163, ZMIZ1, PRC1, BCL11A, CDKN2B, ABO, HDAC9, TBC1D4, JAZF1, KCNQ1, TSBP1, FLT1, FURIN, BRAP, GIPR, GPC5, SUGP1, FAF1, TCF21, GRK5, C2CD4A, GLIS3, CYP17A1, PDGFD, ADAMTS9, PTPRD, TMEM18, LIPA, UBE2E2, RNF6, PLPP3, LPL, MC4R, SH2B3, SMG6, BCL2L11, CMIP, IGF2BP2, LEP, KLF14, THADA, TLE1

Column: NIHMS897812-supplement-Supp_Tables_1-19.xlsx-ST-18-Unnamed_6
Caption: 149,893 controls. Characteristics of the participants and information on genotyping QC are summarized in **Supplementary Tables 1-3**
Genes (289): AFAP1, SLC2A2, LTK, NRXN3, NUMB, DMRT1, COL22A1, SNW1, MSGN1, ITGAV, GABBR1, ADIRF, SLC38A4, TNPO1, PPM1H, CSF1, UACA, CDK10, PLXND1, ETV1, ANK2, CNTNAP5, MKI67, F13A1, WNK1, GPIHBP1, LOX, COBL, ENAH, GCM1, REST, POU6F2, SPARCL1, GLI3, MAPK8IP3, WNT3, PRKCQ, NCAPG, TANK, VEGFA, NEK2, ABCC6, RASSF2, GRIA4, FAT3, ARHGEF12, UST, ADRB1, CLIC5, RGS7, LGALS3, JADE1, YY1, RUNX1, UQCRFS1, RHOJ, BNIP2, BAD, SPRED2, FXYD4, KRT7, HES1, PIM1, LNPEP, DGKI, RAC1, ITGB5, CSRP3, ZBTB16, CD180, NCOA2, EFS, LY75, SIX2, UFM1, SMAD3, ACVR2A, NR3C2, STC1, WNT4, MMP15, PDGFRA, NPNT, EFEMP1, NEU3, WWOX, CCDC122, MTHFD1L, JPH1, NPPB, ACTL7A, KHDRBS3, RASA2, ST3GAL1, ACAP2, FZD6, SDK1, HIVEP2, GPC5, NR2F2, FUT3, CPS1, HGF, SERPINE2, ACTN1, GOSR1, S1PR1, TSHZ3, ETV4, GPR85, GRAP2, RORC, QKI, COL3A1, CDC25A, BRCA2, LRP2, BAG3, ZBTB7C, RFLNA, EFNB2, G6PC1, AGBL1, SSTR5, FLVCR1, PTPN1, GAL, ZNF92, GALNT13, OVOL1, POU3F2, CBL, GTF2I, HHAT, CRY1, UCN3, DCC, TRIB2, ITCH, FABP4, PAPSS1, ADGRL2, TMX3, AQP4, CDH19, ARSB, GRAMD4, SLC16A6, CSMD1, CPLX4, CX3CR1, ITGA6, BHLHE23, GRIA1, APTX, EXT2, BICD2, PLIN2, ENTPD3, NR1H4, PRKD1, NAALADL2, ERRFI1, DIP2C, LSM8, ZKSCAN2, HRK, RGCC, NAV2, TFAP2A, TENM2, SKOR1, WWP1, MEOX2, KCNH1, TNFSF13B, ZEB2, TGFB1, CRHR2, MIXL1, ADAMTS18, CSNK2A3, FBXO30, PHF12, BARHL1, BIRC5, PTPRN2, EXOC6B, IPMK, RAP2A, RPS6KA5, MAP2K1, NR5A1, IRAG2, PML, SFRP1, MEP1B, CDH13, ISL1, TCF4, LPIN1, CDK6, SLC34A2, CER1, RGL1, CELF2, PAK5, UGT8, ZNF254, NR1H3, DENND2B, PPM1D, FFAR1, ADARB2, LINGO2, PPARGC1B, FAT4, CSNK1G3, STK32B, TP63, UCK2, ZSCAN26, LPXN, RAPGEF2, NODAL, STX18, PARD3B, ITFG1, ITPR3, ARL4C, ESRRG, ARHGAP24, SCD, CDH12, USP10, TGFA, UPK3A, FADD, NEBL, CTLA4, MAP4K3, MYBL2, SLC6A13, PTPRS, PDE10A, AADAC, IGFN1, DLG2, PYGO1, PGF, HTR1F, ZNF492, INSM1, GALNT17, PRKCZ, RFX3, TFPI2, L3MBTL4, GRID2, SLC2A8, ERBIN, MMS22L, KCNK13, SOX18, NFE2L3, STRN, PCSK6, GABRG1, ARAP3, POU5F1B, MRPL47, MCM10, RBFOX1, LLGL1, UCHL3, MRTFB, ELK4, PIK3R1, SUMF2, FLT4, PDGFC, PPP3CA, ANO3, ERC2, GAB1, HOXD13, SCAP, SSH1, BPNT2

Column: NIHMS897812-supplement-Supp_Tables_1-19.xlsx-ST-18-Unnamed_8
Caption: 149,893 controls. Characteristics of the participants and information on genotyping QC are summarized in **Supplementary Tables 1-3**
Genes (290): PNPT1, ZBTB7C, DTL, ERAP1, RPL14, RGL1, UQCRFS1, CSRP3, AFAP1, RNF213, ITGB5, PPM1D, SOST, ST3GAL1, NUMB, CYTL1, NR5A1, SFRP1, SPRED2, SNW1, AGBL1, MTHFD1L, ZNF254, L3MBTL4, CSNK2A3, MBD5, CGN, RBFOX1, DCC, SEC23IP, NR3C2, RAPGEF2, SPARCL1, FXYD4, UFM1, ARL4C, KRT7, HTR3A, CPS1, MYBL2, ELK4, UCK2, MLST8, ENG, SERPINE2, F13A1, LRP2, TCF25, GALNT13, UPK3A, SDK1, NEU3, OPRL1, S1PR1, ACAP2, CTLA4, PAK5, ADRB1, TGFA, H2AC15, ADAMTS18, NCOR2, ZNF92, COPG1, RGS7, AQP4, PDE10A, MAP2K5, LIN9, LTK, GRIA4, LY75, FLT4, ISL1, NR1H4, GAB1, ECM2, ACTN1, SMAD3, ARHGAP24, CPT1A, PHYH, KCNH5, AKR1D1, PRKCQ, ENPP2, GPC5, NEBL, MMP15, CNGB3, CBL, STX18, RAP2A, CX3CR1, ABCC6, ARSB, PCSK6, SELPLG, SLC6A12, ARHGEF12, SLC2A2, GCM1, ERRFI1, ERC2, TGFB1, GLI3, GTPBP4, FADD, LMAN1, POU5F1B, KCNK13, ENPP4, MIEF2, PARD3B, PTPRE, HSPG2, ETV1, TAF1L, CDK6, KHDRBS3, FAT4, NR2F2, HTR1F, ELP1, SIX2, ZEB2, OVOL1, PDGFC, CRYAA, NRXN3, AIFM2, UCN3, STRN, RGCC, JPH1, ADIRF, CNTNAP5, RUNX1, MON2, CD180, UACA, POU3F2, KANK1, RFX3, VEGFB, ADGRL2, SOCS3, FABP4, LINGO2, CDH12, TENM2, AOC3, FBXW8, NDUFAF4, CTHRC1, SUMF2, HOXD3, EXOC6B, MAP4K3, GPIHBP1, IL25, TANK, MSGN1, TP63, MRTFB, GRID2, ERBIN, UCHL3, PIK3R1, COL22A1, ACTL6A, ARL9, SCAP, MTHFR, BPNT2, ITFG1, TMX3, GALNT7, RASSF2, EFNB2, GRIA1, CDC25A, TBC1D22B, ITGA6, TTF1, NSF, LPXN, NPNT, COL3A1, RAC1, HDAC3, GABRG1, PTPN1, CSF1, GABRD, WWOX, PPARGC1B, CSMD1, CACNA1S, TFAP2A, CRY1, LBR, RAB27A, FBXO30, MYO18A, HGF, PDGFRA, FAT3, AADAC, LOX, GOSR1, SLC34A2, GRAMD4, MUC15, PTPRN2, PLIN2, PRKD1, STC1, CELF2, CACNA1H, GRM4, NAV2, VEGFA, ANK2, LOXL1, NDST4, SLC16A6, NCOA2, PAPSS1, DLG2, MEOX2, MEP1B, HHAT, AQP1, GP5, GRAP2, SCD, WNK1, GABBR1, RASA2, CBX3, NCAPG, SAMD4A, CDH13, ITGAV, GTF2IRD1, GPR85, GPR68, NAALADL2, FUT3, CDH19, ZNF492, DEGS2, BET1, JADE1, UST, PGF, ESRRG, QKI, IRAG2, FFAR1, ADGRG6, TNFSF13B, TRIB2, MAP2K1, COBL, TSHZ3, GCNT3, VPS41, IPMK, RALGAPA2, TCF4, LPIN1, FREM1, TNPO1, NR1H3, CSNK1G3, PPP3CA, BATF3, LSM8, AQP8, COTL1, ASCL3, BRCA2, PLIN3, KCNH1, ADARB2, PIGU, BHLHE23, SLC38A4

Column: NIHMS897812-supplement-Supp_Tables_1-19.xlsx-ST-18-Unnamed_10
Caption: 149,893 controls. Characteristics of the participants and information on genotyping QC are summarized in **Supplementary Tables 1-3**
Genes (290): PRKAR1A, PIK3R1, COL22A1, GAL, MMS22L, SKOR1, TP63, PPP3CA, FAT4, GALNT17, RAC1, NAALADL2, ADRB1, MIXL1, BICD2, TCF4, PHKB, RGL1, MYH11, EXT2, ZBTB16, ACAP2, PRKCZ, ADD2, FFAR1, ACTN1, SEPHS1, KLHL41, GLI4, ADAMTS18, GTF2I, AQP4, TNFRSF19, PLIN2, RNF125, CTLA4, FAT3, BIRC7, ZSWIM2, TFAP2A, STK32B, UCK2, RHOJ, NR2F2, CCDC122, BNIP2, DMRT1, ACTL7A, LINGO2, NEU3, LY75, UHRF1, UCN3, FADD, LLGL1, GRID2, SIX2, F13A1, SFRP1, VEGFA, ZSCAN26, TMX3, TSC2, ACVR2A, BAG3, SPR, PPARGC1B, GAB1, ANO3, RAPGEF2, ZEB2, YLPM1, CELSR1, PAPSS1, BAD, CDK6, CD180, ERC2, POU6F2, JADE1, SIPA1, GPC5, PARD3B, ARHGAP24, NEBL, ST3GAL1, PAK5, HLA-G, GRIA1, TSHZ3, ADIRF, CSMD1, COL5A2, CRY1, NUMB, PTPN1, TANK, SLC6A13, CBL, RFLNA, PRKCQ, CLIC5, PML, CNTNAP5, JPH1, NR1H4, SERPINE2, ELK4, DIP2C, EVL, GORASP1, MBD4, SLC2A2, MTHFD1L, S1PR1, NEK2, BPNT2, NEK6, RFX3, MMP15, ANK2, MRTFB, FZD6, AGTRAP, RGCC, ITCH, CDC25A, LNPEP, PYGO1, DGKI, BRCA2, RUNX1, NODAL, LPIN1, SDK1, SSTR5, SELENOS, TENM2, G6PC1, HRK, CDH13, MED12L, ZKSCAN2, AFF1, PDGFRA, PROCA1, ARL4C, CSNK2A3, ITGA6, ARSB, PPM1H, FLT4, MEOX2, TRIB2, SNW1, RBFOX1, ZNF92, UFM1, MYBL2, ENTPD3, ESRRG, ETV1, NRXN3, POU3F2, BIRC5, IGFN1, UACA, POU5F1B, PHKG1, ALX3, GRAP2, HGF, AFAP1, DENND2B, CALM1, ARAP3, WNK1, NCOA2, SPI1, BCL2L2, EIF2AK2, WWOX, ZBTB7C, FABP4, NPNT, SSH1, HES1, HHAT, L3MBTL4, PPM1D, CSRP3, LSM8, MRPL47, WNT4, LOX, MSGN1, SPRED2, MAP4K3, NFE2L3, GALNT13, FLVCR1, SLC34A2, SMARCC1, KRT7, OTOP1, RPS6KA5, ADGRL2, AGBL1, CDH12, USP10, ARHGAP10, CELF2, DCC, UBE2D1, GRIA4, PDE10A, LTK, ZNF32, EFNB2, CDK10, TFPI2, PTPRN2, TRAPPC6B, UPK3A, ERBIN, KHDRBS3, FCHO2, SOX18, ADARB2, ENAH, NCAPG, SASH1, ITGB5, PRND, BAK1, GABRG1, EFEMP1, NAV2, CEP120, QKI, GPR85, ISL1, NRTN, LPXN, WNT8B, RORC, REST, CER1, UGT8, DLG2, PIM1, TGFB1, LGALS3, WNT3, SLC2A8, UCHL3, RASA2, KCNH1, HIVEP2, ZNF492, BARHL1, IRAG2, SLC38A4, NKX3-1, RGS7, CDH19, ETV4, GLI3, SMAD3, TNFSF13B, COBL, ZNF254, ARHGEF12, PDGFC, PRKD1, CPLX4, HOXD13, RAP2A, MAP2K1, INSM1, HTR1F, MKI67, ERRFI1, CRHR2, GCM1, WWP1, CPS1, FBXO30, APTX, UQCRFS1

Column: nihms897812.nxml--Closest_gene
Caption: unreported loci for T2D obtained genome-wide significance (fixed-effects meta-analysis P < 5 × 10−8, **Table 1**)  16 novel loci associated with T2DTMEM18BCL2L11TMEM155PHF15SLC22A3BRAFKCNU1INSRNF6KLMIR17HGITFG3HLA-DRB5*PLEKHA1CMIPCISD2*
Genes (14): TMEM18, RNF6, PLEKHA1, BCL2L11, CMIP, BRAF, INS, SMIM43, SLC22A3, FAM234A, JADE2, KL, HLA-DRB5, KCNU1
